Paper: PMC9085226
Source: Rummagene, which extracts columns of genes from supplementary tables. Genes are given as human symbols even where the study used another organism, and not in the table's order.

Column: aging-14-204030-s001.doc-0-Transcription_factor
Caption: down-regulated DE-miRNAs were found (Figure 5C) For TF analysis and miRNA target genes, see (**Supplementary Tables 1**)
Genes (201): ELF2, RORA, HOXC10, PKNOX1, PITX3, NFYA, MAF, CREB1, POU3F2, HOXB8, NANOG, GBX2, ZNF143, TFAP2A, RXRA, FEV, SF1, FOXO1, DLX3, NHLH1, FOXK1, TCF3, BSX, HOXA7, PHOX2A, TLX2, PRRX1, HERPUD1, LMO2, NKX2-1, GATA1, NR1H3, PAX6, LHX8, PPARA, NR6A1, HSF1, RAB40B, ASCL2, RUNX2, GFI1, CEBPA, POU5F1, NR4A2, TAL1, BACH1, HOXB9, SOAT1, JUN, HOXA9, BARX2, OTX2, POU3F4, STAT1, PAX5, POU3F3, NKX1-1, ESX1, ATF4, RBPJ, HOXD10, SP4, BARHL1, FOXA1, FOXJ2, DLX2, POU6F1, ATF3, CTCF, HENMT1, HOXB7, SPDEF, ITGAL, MYC, HOXC6, DBX1, TBX5, GABPA, JUND, JUNB, NFE2, RARA, HOXA10, EOMES, NRF1, FOS, RFX1, HOXB3, HOXB6, NR5A1, DBX2, FOXD3, PPARG, ETV7, NOBOX, PDX1, MYF5, ESRRA, PAX7, SPI1, GUCY2D, YY1, REST, OTX1, TGIF1, HOXA13, ZIC1, MSX2, ATF1, CRX, LHX4, DLX5, PATZ1, TCF12, TBXT, INSM1, ISL2, PITX1, BARX1, GSC, TFAP4, E2F1, ALX1, EHF, HMX1, MNX1, PLAG1, LHX3, HOXB4, ELK1, ZEB1, ELF3, ESR1, GBX1, SPZ1, CUX1, FOXJ1, MAFB, NKX3-1, RUNX1, HOXD8, ELF5, E4F1, TP53, ARID3A, ZBTB14, ISX, ESR2, ATF6, NR1H4, POU4F3, HOXA3, HOXC9, EBF1, SOX1, FOXC1, ELF1, PAX4, HOXA5, MEIS2, ZBTB18, NFIC, PLAGL1, PRRX2, BACH2, FOXF2, KLF7, TEAD1, ONECUT1, RREB1, SRF, EGR1, JDP2, CEBPD, DMBX1, HNF4A, SP1, SMAD1, ARNT, ETS1, FOXD1, MSX1, IRF1, HOXB13, PLAU, MAFK, EN1, VAX2, WT1, GLI1, CDX2, POU2F1, VSX2, ZNF513, MEF2A, NR5A2, FOSB, PBX1, NKX6-1, HNF1A, SIX1
